Paper: PMC6961230
Source: Rummagene, which extracts columns of genes from supplementary tables. Genes are given as human symbols even where the study used another organism, and not in the table's order.

Column: 12967_2019_2199_MOESM2_ESM.docx-0-Gene_symbol
Caption: human reference genome annotated file (GRCh38). After selecting non-synonymous mutations, a mutation matrix comprising 8**2**  Additional file 2: Table S1. Description of the 106-CDS panel
Genes (99): TCHH, KCNB2, GPR158, SALL1, PCDHB8, CMYA5, DCAF12L2, CMTR2, OR4A15, RTL9, DCAF12L1, OR11H1, ZNF804B, AHNAK, ABCA13, TAF1L, OR8K3, ZNF536, SLITRK2, FAM135B, UNC13C, OR2W3, MUC16, ADGRG4, OR1S1, OR2T34, PCDH20, OR52R1, PLPPR4, PDHA2, TP53, KCNA4, OR2L13, SPHKAP, OR4A5, TBX22, PRUNE2, PCDHB12, OR8U3, FAM47C, OR2T12, PCDHB4, PCDHA4, FAM47B, OR2T33, PCDHB14, NLRP5, PCDHGA5, AMER1, ZFPM2, TTN, PCDHB9, SPATA31E1, PPP1R3A, OR5L2, PCDHB2, FZD10, FSCB, POM121L12, ZNF831, NLRP10, TMEM200A, MUC5B, OR5D13, ZFHX4, OR2AK2, ASPM, LRRC4C, MAP2, ZNF208, OR8J3, BOD1L1, LRFN5, AMER3, OR4C15, FAM47A, PEG3, CRACD, SPATA31A3, ZNF521, PCDHB5, PCDHA2, PCDH10, OR2G6, HRNR, APOB, SLC8A1, PCDHB7, PCDHB16, RBP3, USP29, XIRP2, OR2M5, OR2G2, PCDH15, LRRC7, BRINP3, TEX15, FAT3
